Paper: PMC7198514
Source: Rummagene, which extracts columns of genes from supplementary tables. Genes are given as human symbols even where the study used another organism, and not in the table's order.

Column: 41419_2020_Article_2500.nxml--Gene
Caption: which was then diluted 1:10. Conventional PCR was conducted using primers described in Table **2**  List of primers used for RT-PCR and chromatin immunoprecipitation (ChIP)CGBChIP-HSD11B2ChIP-OVOL1EEF2ERVV1ERVV2ERVFRD-1ERVW1HDAC1HDAC10HDAC2HDAC3HDAC4HDAC5HDAC6HDAC7HDAC8HDAC9HSD11B2OVOL1RNA18SN1TEAD4TP63YWHAZ
Genes (17): EEF2, ERVFRD-1, HDAC1, HDAC10, HDAC2, HDAC3, HDAC4, HDAC5, HDAC6, HDAC7, HDAC8, HDAC9, HSD11B2, OVOL1, TEAD4, TP63, YWHAZ
